Gene lists read by software from the paper's tables and supplementary files (Rummagene). Names were converted to human gene symbols, whatever the organism studied; row order is not kept.

Genes (16): MMP3 STC2 CSGALNACT1 STC1 B2M BMP2 TRO EDNRB RAB27B GALNT7 PENK TNC CFB GFRA1 IMPA2 PTGIS
Column: 1471-2490-5-17.nxml--Gene
Caption: be distinguished (e.g., reactivity to CD56) but a number of CD molecules, among them CD1**3**  Organ-specific stromal mesenchyme cell genes. Listed are the candidates identified through array analysis. Fold difference in the last column of each grouping provides a rough estimate of the level of differential expression between the two cell typesGeneBFASSMTHFD2CLDN11IL1BCA12PIROSF-2ASNSIMPA2ALDH1A1PTGISAKR1C1BBC3CXCL12ACVR2HAS3GFRA1ATF5PTPRDGAS1CADPSPITX2WARSPGDCUGBP2GATA6COLEC12STC2

Genes (22): CD81 NECTIN2 CXCR4 TNFRSF8 CSF2RB NCAM1 THY1 TFRC CD59 CD151 ITGA5 CD55 ITGA6 ANPEP ITGB3 LAMP1 CD40 ITGB1 CD47 ITGA1 ABCB1 CD69
Column: 1471-2490-5-17.nxml--Unnamed_0

Genes (20): STC1 SLC6A15 SPRY4 CSGALNACT1 SEC14L2 BMP2 TCF21 PENK REV3L TRO CD59 GJC1 GALNT7 TFPI2 EDNRB MMP3 RAB27B TNC IL7R PLAT
Column: 1471-2490-5-17.nxml--Bladder_Stromal_Genes

Genes (28): PGD PTGIS ASS1 ASNS PIR IL1B PTPRD AKR1C1 CELF2 CA12 PITX2 CFB CADPS COLEC12 ALDH1A1 GAS1 ACVR2A CLDN11 HAS3 IMPA2 CXCL12 ATF5 WARS1 BBC3 GFRA1 GATA6 STC2 MTHFD2
Column: 1471-2490-5-17.nxml--Unnamed_4

Paper: PMC1327674
